Paper: PMC8151693
Source: Rummagene, which extracts columns of genes from supplementary tables. Genes are given as human symbols even where the study used another organism, and not in the table's order.

Column: cells-10-01129.nxml--Writers
Genes (6): FTSJ3, METTL1, METTL3, NAT10, NSUN2, PUS7
